Source: Rummagene, which extracts columns of genes from supplementary tables. Genes are given as human symbols even where the study used another organism, and not in the table's order.

Genes (19): CACNA1S, MEF2C, COL1A1, COL4A1, STMN1, HSPG2, CDKN1A, FN1, THBS4, HSPB1, JUN, CACNG1, COL1A2, COL4A2, LAMB2, IGF1, MYL2, MYLK2, HSPA8
Column: LABT_A_2387015_SM6521.docx-4-Unnamed_0

Paper: PMC12674385
